Paper: PMC11937471 (part 1 of 3)
Source: Rummagene, which extracts columns of genes from supplementary tables. Genes are given as human symbols even where the study used another organism, and not in the table's order.

Column: 41467_2025_57503_MOESM1_ESM.pdf-12-35___JUND
Genes (9): ATF2 ATF4 ATF6B ATF3 ATF6 FOSB ATF5 FOSL2 FOS

Column: 41467_2025_57503_MOESM1_ESM.pdf-18-Putative_Enhancer; 41467_2025_57503_MOESM6_ESM.xlsx-Fig2b-Source_Data_Figure_2b
Genes (9): C3 C4A C2 SUPT20H C9 C7 C5 C12orf57 C6

Column: 41467_2025_57503_MOESM1_ESM.pdf-22-Gene
Genes (5): TEAD4 HPRT1 FOXM1 TBP RHNO1

Column: 41467_2025_57503_MOESM4_ESM.xlsx-Supp_Data_3-Supplementary_Data_3_HOMER_Known_Motif_Enrichment_in_neonatal-_and_elderly-specific_peaks_and_comparison
Genes (233): TP63 E2F7 RFX6 HOXB4 ELF1 RBPJ NFE2 FOSL2 ZNF263 SNAPC1 IRF1 EN1 ELK4 FOXF1 POU1F1 BACH2 ATOH1 FOXA2 RFX1 LHX2 CLOCK KLF1 MAFK MYF5 CTCF TGIF1 NFATC1 ATF2 BHLHE40 ZNF519 TEAD3 ATF1 SRF FOXD3 MNT ZNF322 NR1D1 ETV4 SOX7 MYOG SMAD4 TCF21 HSF1 MITF MEF2D REST ELF4 GATA1 TEAD2 ISL1 KLF10 IRF9 TBP MYOD1 GABPA TFAP4 ZNF467 GATA5 EBF2 HOXA9 BCL11A NKX6-1 SIX1 BMAL1 TGIF2 MAFA USF2 SIX4 CREB1 MYC NFIX NEUROG2 ARNT MYB EBF1 ETV2 DMC1 KLF6 FOXA3 NPAS1 SP5 GATA4 DLX3 KLF3 DDIT3 ZNF264 SOX9 FOXH1 IRF3 PBX2 EGR1 EHF MYBL1 GATA3 FOXM1 KLF5 ERG IRF2 TWIST1 SMAD3 ASCL1 USF1 HAND2 SMAD2 STAT5A TP73 BHLHA15 MAX NFYA ZNF317 FLI1 FOXK1 MAFF CTCFL DLX5 GATA2 LHX3 TWIST2 JUN IRF7 IRF4 WT1 RORA MYCN TCF12 RUNX2 FOXA1 BATF FOXL2 PAX3 ELK1 TEAD1 NEUROD1 OLIG2 STAT3 SPI1 HOXC9 RFX3 PGR SPDEF PITX1 ZBTB18 PDX1 KLF9 SPIB POU2F3 FOXO1 LHX9 FOS TFAP2C RFX5 TP53 EPAS1 CDX2 MAZ LHX1 ZNF189 DUX4 FOSL1 ZIC1 STAT6 NFIA SOX2 CEBPA RELA CREB5 ZFX IRF8 ATF3 HOXD13 HOXD11 FOXP1 POU3F1 BACH1 STAT1 JUND SIX2 SOX10 JUNB E2F3 ZNF669 KLF4 SOX17 TFAP2A BCL6 ZNF711 NFE2L2 STAT4 ATF4 TRPS1 HOXB13 TBX20 ZNF341 DLX2 RUNX1 HOXA13 TAL1 NFIL3 RFX2 CDX4 ZIC2 TFE3 SP1 TEAD4 POU3F2 ETS1 TFCP2L1 ELF5 E2F6 PAX5 KLF14 FOXO3 NANOG ETV1 E2F1 NRF1 ZIC3 NR2E1 RORC MAFB TCF4 DLX1 HOXD10 HLF FOXK2 SP2 MYBL2 ELF3 ZNF415 EGR2 ATF7 HOXA11 HOXA10

Column: 41467_2025_57503_MOESM4_ESM.xlsx-Supp_Data_4-Supplementary_Data_4_HOMER_Known_Motif_Enrichment_in_young-_and_older-specific_peaks_and_comparison
Genes (231): TFAP4 FOXL2 KLF14 TEAD1 HSF1 RELA HOXA9 SRF SIX2 BACH2 EBF1 BMAL1 ELK1 ATF4 RFX1 ZNF264 HOXA13 CLOCK PAX3 TFAP2C ARNT KLF10 NFYA JUN TEAD4 ATF2 NFE2 LHX9 FOSL2 ATF3 IRF2 KLF3 ETV1 FOXF1 MYNN SPI1 ZNF189 ATOH1 PRDM15 ETV2 MYOG NFIA CDX4 FOXA2 RORC NR1D1 FOXK1 TCF7L2 BACH1 ZNF341 ZIC2 FOXD3 ETV4 RORA CREB5 EHF NEUROD1 HAND2 KLF4 MYCN GABPA ZBTB18 SIX1 POU3F1 KLF9 SPDEF BHLHA15 SOX10 FOS SPIB SP2 HOXB4 CTCFL BCL6 KLF6 GATA1 DLX1 RFX2 ZNF263 MAX FOXM1 STAT3 TCF21 RFX6 HOXA10 OLIG2 E2F6 STAT5A STAT1 TFAP2A ESR1 HOXD11 SIX4 NFIX MITF RFX5 ETS1 EN1 TAL1 NPAS1 RFX3 SMAD4 JUNB SP1 EPAS1 GATA4 TCF4 HOXB13 MEF2D FOXP1 PAX6 ZNF7 TEAD3 ASCL1 MYBL2 KLF1 HOXD13 PBX2 PDX1 ZNF711 ZIC1 BATF SOX9 TCF12 MNT BHLHE40 ZNF281 GATA3 NKX6-1 CEBPA NR5A2 FOXA1 FOXH1 GATA2 HOXC9 NR4A1 IRF7 NFE2L2 LEF1 FOXA3 MYB HOXA2 TBP ISL1 MAFA TWIST2 ELF4 PITX1 DMC1 E2F3 IRF8 IRF1 WT1 LHX3 NANOG TWIST1 TBX20 TEAD2 TP53 RUNX2 MYF5 HOXA11 TGIF2 EBF2 STAT6 MYC LHX2 ATF7 SP5 RBPJ ZNF519 MYBL1 FLI1 CREB1 KLF5 NFIL3 MAFB HLF EGR1 ELK4 POU3F2 POU1F1 DLX5 USF1 TP63 ZIC3 RARA ELF1 SMAD3 MYOD1 ELF3 IRF4 PAX5 DDIT3 TFCP2L1 FOXO1 NEUROG2 GATA5 RXRA ZNF467 REST ATF1 LHX1 FOSL1 DUX4 STAT4 TRPS1 DLX2 CDX2 PAX8 MAFK NFATC1 FOXK2 ERG FOXO3 NRF1 IRF3 SMAD2 BCL11A TP73 MAZ CTCF EGR2 RUNX1 ZFX JUND TFE3 HOXD10 NR2E1 ELF5 IRF9

Column: 41467_2025_57503_MOESM4_ESM.xlsx-Supp_Data_5-Supplementary_Data_5_HOMER_Known_Motif_Enrichment_in_control-_and_RAS-OIS-specific_peaks_and_comparison_using_WI-38_fibroblasts
Genes (260): EGR2 ZBTB18 KLF10 SOX9 E2F3 FOXP1 HOXA9 FOSL2 FOXK1 CDX2 SOX3 TP73 ERG FOXH1 KLF4 NFIL3 CREB5 ETS1 BCL11A FOXA2 MYB BCL6 NFIX SRF ESRRB DMRTB1 EBF1 PRDM10 FOSL1 POU2F2 ZNF7 TWIST1 HOXC9 CTCFL NFYA NFIA ESR1 ZFP3 PAX5 DMC1 BACH1 PAX8 RUNX2 NPAS4 FXR1 SIX2 ZIC1 GABPA ESRRG ATF1 MYBL1 ZNF281 MAFF ZNF322 SMAD4 ARNT ETV1 EBF2 ELK1 ZFX ZBTB33 ASCL1 ATF4 FOXO3 NR5A2 ZNF341 HOXD10 ETV4 SOX17 NFE2L2 DLX5 TFCP2L1 ELF4 SOX10 FOS ZNF669 TBP STAT5A TFAP4 TGIF2 CREB1 WT1 SP2 USF2 MEIS1 NRF1 NEUROG2 CTCF POU3F1 ATF3 USF1 ATF7 FOXD3 PGR NANOG ZFP57 HOXB13 NPAS1 ZNF263 TEAD3 LHX2 YY1 ZNF711 POU5F1 REST HINFP LHX1 MYF5 FOXA3 RELA HAND2 PITX1 FOXA1 MEF2D SOX15 SP5 IRF1 MAX ZNF519 DMRT1 LHX9 TBX20 HOXA10 BHLHE40 MAFK MAFA MYOD1 IRF2 TFE3 PPARG HOXA1 TEAD1 PDX1 IRF7 SMAD3 POU2F3 JUN CLOCK TEAD4 MYCN STAT1 TCF12 BMAL1 RFX1 IRF3 RORA KLF6 FOXM1 POU1F1 SPIB LHX3 FOXL2 HOXD11 IRF9 RFX6 ZNF143 NR1D1 GATA3 TFAP2A HLF PAX6 SIX1 CDX4 RUNX1 NR2E1 JUNB IRF8 SPDEF SOX6 STAT6 ELF1 NFATC1 NKX6-1 AR HOXB4 ELK4 PAX3 PBX2 RXRA FOXF1 KLF1 STAT4 RFX2 SPI1 NFE2 RBPJ E2F1 SOX4 NFKB1 OLIG2 KLF3 POU3F3 MAZ SIX4 DLX1 EN1 BATF E2F6 ZIC3 ZIC2 MAFB HOXA13 DDIT3 TCF21 TWIST2 TAL1 MEF2B TFAP2C TEAD2 HSF1 SP1 RARA SOX2 FOXO1 MYOG PBX1 STAT3 THAP11 HNF1B E2F4 ETV2 DLX2 KLF14 ATF2 GATA2 FOXK2 ELF3 EGR1 SMAD2 ATOH1 NEUROD1 POU3F2 EHF MYBL2 SNAPC1 SOX21 MITF KLF9 ZNF382 MNT RFX5 ZNF652 ELF5 ZNF467 BHLHA15 BACH2 NR4A1 ISL1 IRF4 MYNN CEBPA KLF5 TCF4 MYC TGIF1 ZNF264 RORC RFX3 FLI1 JUND

Column: 41467_2025_57503_MOESM4_ESM.xlsx-Supp_Data_6-Unnamed_1; 41467_2025_57503_MOESM6_ESM.xlsx-Fig1h-Unnamed_1
Genes (1146): MZF1 F2R TBC1D17 PCDHGA10 EPM2AIP1 RNF168 FANCE KRTAP1-5 COL1A1 H2BC15 CNN2 CENPB SLC22A5 PRMT1 XRCC1 RPS16 CORO1A AGTRAP DHX16 NACC1 TESMIN ACAP3 KDM4D APBA1 PPP1R3E MZT2B VHL TNFRSF10A DUSP7 HLA-G RHNO1 AKR1C3 PTPRF HCN3 PPP1R12C RPS6KB2 DDIT3 GMIP AKR1C1 ZCRB1 ZNF155 LBH MXD4 MFSD11 PNRC1 H1-2 HLA-F PPP1R3D BUB1B OLFML1 SUSD5 GSDMD SLC24A1 HOXD9 PRKAR1B TK1 CENPA AP3B1 TMEM71 RAVER1 CELSR2 TMEM117 FKBP11 VWA1 HOXD8 NCAPD2 ARSA VDR CORO2A MAP6 PKN1 PHLDB2 SACK1H CLK2 UBB POPDC3 DBNDD1 MAD2L2 SELENOP MFGE8 FBLIM1 KDM7A H1-1 ZNF251 TOR1A BRK1 ZFP37 DLGAP5 LPAR2 MRPS7 KRT7 ATN1 IER5L STXBP2 IFNAR1 LIX1L RAB36 GRB14 REEP4 LRRN4CL CATSPER2 ZNF235 GAL AKIRIN1 PPIP5K1 PSMD8 PODXL PIN1 CHMP1A HFE UBALD2 SDCBP2 ANO8 FOXF1 RIMKLB RARRES2 ACTG2 GALNT6 PCDHGB4 DNAJC22 PC COL4A2 PPP1CA RCN3 GOT2 ELAPOR2 GMCL1 STRIP1 CLK3 SECISBP2 TMEM91 SH3BP1 ANGPTL4 EDC4 CXCL1 HOXD3 MPP3 KATNA1 NRBP2 ZNF571 CIART MTA1 C12orf56 PGPEP1 COBLL1 FAM219B RAB2B JUND FAM111B MFAP5 SYMPK CPE SSRP1 DOHH HOXA5 FOSB NR4A1 TBC1D16 TINAGL1 NDNF KMT2A HLA-B HYAL2 VAMP2 ADD1 DYRK1B POPDC1 DNAH10 H2BC4 PSMA5 TENM3 GRK4 CCDC142 ACD ZNF48 DTYMK TCEANC AUNIP TGIF2 DEDD2 FANCD2 IL17RA GFER H2BC6 C5 CXCL16 MCM7 ARMC6 CDK2 PNMA2 GRPEL2 PLD3 APOD FAM241A OTULINL BCL9L H1-4 TEF SAP30 MPP2 H4C8 IGFBP4 B3GNT9 TMEM119 FBXL8 HTRA1 HSPA1B PRPS1 DMAC2 ZNF436 SYTL4 HMOX1 ZYX HOXD11 STK11 CCDC137 DACT3 PTTG1 EHD1 ZCCHC3 H2BC3 ZNF566 SPRYD3 RFX5 ZNF112 PSKH1 GPR176 BEX3 DDX23 COMMD7 ARPC4 NAALADL1 NKX3-1 GAL3ST4 ADPRHL1 YPEL5 LGALS3 PLCL1 SEMA4B GATD1 PARP1 MT1E P2RX7 CCDC102A KLHL28 MMP14 AP1AR CREB3L1 ZNF883 TEAD4 C1S SOCS4 TP53INP1 CAPS ZNF549 MIF4GD UBE2S PARP10 HOXB2 RASSF3 H2BC11 SH3TC2 RFTN2 P4HA2 BAG4 HOXC4 COQ10A ACE SLC38A5 IFITM1 LMOD1 DORIP1 H2BC7 LSM4 FUCA1 TUBG2 SLC30A1 WNT7B H2AC8 SCG5 SRSF8 BCR VMAC RHOD RHBDL2 GPX4 SNRPA ICAM1 ARMCX3 MIMS2 H1-0 SNRPC C1R HM13 RASSF1 GRK6 MAP3K4 PTAR1 IFITM3 PLOD1 DTX3 ATP23 BIRC5 SSH3 NELFB PLCXD2 NOTCH3 SPRED3 TROAP FAM217B ZNF668 THY1 CCDC85C OAS2 TRIM28 SYNGAP1 FCRLA DNAJC11 RGS14 PCDHGA4 ISYNA1 TCEAL9 PCYT2 FBXL2 MUC1 SRR AURKA DDX10 MCL1 THSD1 BEND6 CHTF8 SRPX2 NKX2-6 SPATS2 AGPAT2 PAFAH1B3 SELENBP1 HSPA1A SNN TMCO6 PLEKHA4 SERTAD4 HMGN2 TAF6 SHOC2 SAMD9L HOXC10 DNAJC8 MMP2 CALM3 GHDC FPGS PPFIBP2 SLC43A3 ECE1 ADRM1 PIGT MEX3D H1-5 TMEM14A SACS TBK1 LRRC49 RUSC1 TUBA1C COL5A3 NXPH3 SLC35F6 MRPL10 RNF10 ARAP3 RHOF SCRIB H2AC16 FOXM1 PLEC RFWD3 CXCL6 DBF4B SH2D5 PKN3 ARMCX2 AP1M1 APBB3 E2F4 RILPL2 HOXB6 RNF157 KCNC4 NUP37 ENDOD1 TLE5 EMX2 IGFBP5 H4C2 SAMD9 NPAT PTGES ZC3H4 HOXB4 ETNK2 MTX3 ESPL1 H2BC5 CDKN3 CAPN1 PRR12 SCARB1 TADA3 CNTNAP1 LITAF CCNE2 H2AC20 AP1G2 LSM10 TMEM132A FHL3 ARHGEF39 PCDHGA2 RAD23A HSP90AB1 ELMOD2 PGGHG TAMALIN TOR2A FUBP1 CCNL2 B9D1 LMNB2 SKIDA1 CDCP1 ATP8B3 IFIT1 TMEM106C GSR LIG1 PLEKHM2 THEM6 ZNF281 SLC13A4 PNPLA3 NRM DCTPP1 BBS10 BRD8 IGFBP2 MATN2 SLC43A2 TCTN2 TNXB SCAMP1 DLX2 GSTM3 LAMA3 H2BC14 ALPL PTGIR DEF6 PEG10 RANGAP1 SLC25A6 TNFRSF10D DNAJB4 CTHRC1 BMF TBC1D2 TAF13 DAXX HTRA2 RAB5B FAM180A ANKRD29 ZNF579 ZIC1 H3C12 NDE1 NR2F6 SLC25A23 PPME1 LIMS2 FUT4 FSD1 KRT8 ZNHIT2 SYNGR2 GNG11 COPZ2 CBX1 RRAD MAP4K2 TRIOBP KDM5B PINK1 EGR1 TRAF5 SGCA HHIPL1 SLC61A1 OTULIN NES ETS1 ABHD8 RPS2 CPNE7 TMEM80 ERVK3-1 GCAT PYROXD1 KIF20A TEAD3 REEP2 MXRA7 ENTPD4 LBHD1 CMSS1 RCOR1 UBC LGALS3BP EIF4EBP2 IDH2 PLEKHA1 GMFB FKBP1A H3C1 THBS2 DDX54 JUNB STX1B MLH1 ADIRF DNAAF11 RSRP1 ZNF320 SLC25A37 ATOSB GPRIN1 FLI1 F2RL2 H2BC13 SORBS1 TBC1D1 JAM2 EMC9 MPND GATA2 PARVB GCC2 OPLAH RABIF MNT STAT5A GJC1 H3C7 TPCN1 STAT5B ILRUN BRSK1 EML2 MIDN IFNGR2 SDC4 ITGB7 RHBDF2 VDAC3 MMP24OS MRI1 TMEM158 GRK2 PER1 COL4A1 ATF6B CNIH3 H2AC13 KMT5C SESN2 CXCL2 NDUFV3 PCDHGC5 LGR4 LY6E TOP2A USP53 KLHL17 ZNF416 VPS25 HOXB7 CKAP2 RCOR3 H2BC21 IER3 MSMO1 FILIP1L REXO1 MMRN2 KDELR3 WASHC4 ZNF623 PARPBP TRMU DDX17 MLF2 TSPAN17 MAFG SELPLG EIF2AK4 NECTIN2 GABPB2 CYBA LRRCC1 LTBP2 STOML2 MAP1A TRIM52 STAMBP CSAD PIH1D1 APOL3 BLTP3B RCAN3 CASP2 RNF112 WDFY1 CENPV CYB561 GAA ABRAXAS1 TMEM50A PCDHGA8 SERINC1 USP35 COX7A1 ISOC2 CLGN MRPS18B RPS6KA1 PICK1 GSTM1 SLC35B2 PPHLN1 PUS7L AREL1 TNNT1 INTS14 TRAF2 TNS2 DYNLL1 IRX2 GBP1 ZNF276 FOXL1 MAPRE1 LTB4R TFPI2 VAMP1 FBXO6 EGLN2 DUSP11 MOV10 PORCN KCNK6 PHACTR2 SALL2 DSEL PRPH2 RNF212 TRPV2 RAB8A TNIP2 SKIL TOMM34 PRDX2 H2AC12 CANT1 G6PD SMAGP WBP11 KCTD7 TNFSF9 MED27 NGFR LIN7C DDX47 POU6F1 PLXNB2 KDM3B DES PAX8 TMEM160 CBX8 ARHGEF40 ZNF419 PPT2 FAM53C TNFRSF10C HSPBP1 OAS3 ALX3 H2BC17 THBS4 PCDHGB5 RTL10 AK1 P2RX4 CACTIN HOXB3 BICRAL SCRN2 CRIP2 SEZ6L2 BCAM PSRC1 MAPK12 SLC4A4 POLB GPR173 RAET1E LRRC20 FRS3 HAPLN3 LMBR1L TOR4A ZNF773 SAPCD2 MEAK7 IGIP STMN1 TOM1L1 RANBP10 FAM111A SAE1 LYPLA2 ODC1 AKT1S1 HOXA13 SLC38A7 TOM1 H2BC12 MYL9 ELAPOR1 N4BP2L2 BDH1 NFIX ZNF568 UBE2J2 TOMM40 MRPL9 EGFL6 NTNG2 ZNF547 SLC4A8 AFAP1L1 TUBB3 PYGO2 HOXD10 STAT3 KLHL24 CDA SAMD14 NPAS1 LY6K HELLS ADAMTSL4 TBC1D12 IRGQ H2BC10 TSC22D3 MOSPD3 ELOVL4 MAMDC4 HNRNPR ADAT2 CYGB MEF2D ULBP1 CIAO2B PSMB9 ZNF224 B3GALT6 P4HA3 ZNF544 CNTRL SFT2D3 TAP1 ZNF230 GPAT3 BAIAP2L2 TSPYL2 HACL2 COA3 AGRN FCRLB NEK2 H4C6 RELB FBXO46 H1-3 HOXC11 HR PLK3 PRPSAP1 SEMA6C ODF2 CSK HNRNPC VASP ATP6V1A CARMIL2 BCKDK SPOCD1 PIK3IP1 RNF166 SEMA3B ADAM33 MT2A TCP11L2 SERTAD3 LYSMD1 USF3 ALPK1 MRPL39 DPYSL2 ALDH18A1 SLC67A1 CDC20 NCAPH2 PSME1 APH1A HOXA7 HOXC6 YWHAB GPRC5A TEAD2 LRRK2 MGP TNPO2 CASS4 ARID3B TTK GALE ZBTB3 EXPH5 ANKRD34A ZNF548 SYDE1 SPG7 SNRPD2 THAP4 ACVR1B DNAAF5 ZNF791 SMPD4 SHANK3 MSRB1 LRP11 XAB2 C1RL MMP1 ALYREF MAN2B1 TRIM46 PIP5KL1 H4C5 H3C11 TAGLN PLPP5 SAMD11 ZDHHC12 NCKAP5L LIN9 YPEL3 RBM23 GBP3 TTLL3 KLHL21 TBX1 OIP5 H2AC14 NIPAL3 CDT1 TFEB WDR62 KCTD21 HYI ZFP36 ANKRD9 MT-ATP8 HAUS4 KIFC1 REPIN1 CCNB1 EMD H2AC4 APOBEC3B MMP12 SLC9D1 STARD5 BTBD19 PYCARD IER2 ARLN C1orf54 KISS1 H2AX LXN H2AC6 HDAC3 AKR1C2 C1QTNF1 TMEM50B UTP4 GABPA DGAT2 UHMK1 RASAL2 DCK POC1A TRIM14 SPSB2 IQGAP3 POLR3B WDR81 SLC25A10 HSD3B7 ZFYVE28 PLA2G4C B3GNT8 FMNL3 RNPEP INTS5 GNAZ LOXL3 HLA-C ATM KIAA1586 IDUA DLX1 IL17RE PFDN1 ZNF503 PGM2 CTC1 PTPA ZNF225 POLR2C PDLIM7 ZNF219 NAPRT TWF1 KRT18 FZD6 CHURC1 U2AF2 SNRNP35 ZIC4 POFUT4 PTGDS GTPBP3 CENATAC NOSIP HAND2 GADD45B OXSR1 MRPL4 CCDC107 SF3A3 SETD1B ABLIM3 ZMPSTE24 NBPF3 AMIGO1 DMTF1 ITGA10 PEX11B SLC22A4 C1QTNF2 H2AC11 SYPL2 H3C10 AP1S3 ADGRB2 S100A4 HMG20B LAMA5 ZNF222 HDGF SLC22A17 UBXN7 NAA80 TTC9C PPIL4 ANKRD10 FKBPL PLXNA3 PHB2 DNAJB1 MXD1 MFSD1 ALDH1L2 YEATS2 PRR7 KIAA2013 ST6GALNAC4 TENT4B H2BC8 ERBB2 OLFM2 LRCH4 MTA2 ID1 E2F5 ACAN PTPN22 PDCD4 GTF2E2 DDX39A LIMK2 PTMS PPP1R15A H4C1 HOXA9 PELP1 HMGB2 SLC6A17 KIFC2 GNA11 PRPF19 POLR2E CD320 NAP1L4 MT-ND3 CERCAM TMEM25 SLC33A2 GOLT1B ABHD14B STAT2 B4GALNT1 FBL ECM1 CAPZA1 SLC2A13 RNF26 TDRKH SCAMP2 KRTAP2-3 ZNF34 ADCY7 SRRM2 NAXE ADM2 HBEGF SGCE WDR4 MARS2 FGFRL1 APOBEC3C MOB1B CXCL3 SHISA4 LAPTM4B NRSN2 DGUOK ESPNL ZNF345 ZNF226 ZNF646 RAET1G ZNF775 ERAP2 MDK TMEM121 TCEA3 PNPLA8 MIEN1 SCUBE3 ZMYND10 MLKL GDNF RPS28 SNPH LIMS1 DHRS1 FLOT1 ARF6 EGR3 SORT1 ADISSP AP4B1 CDC42EP1 CCDC85A S100A3 ERFE TNIP3 CKS2 ZYG11A MARK4 C8orf58 DNPEP GIGYF1 SSC5D GTSE1 B4GALNT4 ZFP30 KIF2C SPINT2 UACA HOXC8 RPP25 H4C16 PSMB8 H4C4 MNMIP1 CDCA5 CCDC152 IFIT3 MSC MYD88 CDC25C ZFP14 ECHDC2 ADAM15 HOMER3 DUSP3 CHERP ZNF83 KRT81 DGKZ ATP6V0A1 PPP1R13L PM20D2 PEF1 JUP CXCL8 CBX4 CNIH4 TPM2 ZNF324 LNPEP CLDN11 CDK16 SPTB APOL1 H4C3 DNAJB9 TCF3

Column: 41467_2025_57503_MOESM4_ESM.xlsx-Supp_Data_6-Unnamed_2; 41467_2025_57503_MOESM6_ESM.xlsx-Fig1h-Unnamed_2
Genes (1143): FLI1 B9D1 TEAD4 SPSB2 NAALADL1 TRIOBP ZNF225 UBE2S UBB PODXL FAM219B H3C7 DEF6 HSP90AB1 BDH1 ZFP30 ZFP37 SPATS2 PARP1 FOXM1 SSRP1 C5 PPP1R3E ZNF549 ZNF571 TMEM25 HNRNPC DLX1 SH3TC2 H3C10 SRSF8 AKR1C3 PLOD1 DBNDD1 PPP1CA CCDC85C SECISBP2 DNAAF5 OAS3 NKX2-6 TBC1D12 SCAMP1 POFUT4 LMBR1L CHTF8 THBS2 HOXD9 VPS25 ARMC6 PPME1 H2BC6 ATOSB AKR1C2 TMEM91 SEMA6C SLC25A6 RASSF3 TMEM14A SERINC1 CKS2 NFIX SCG5 LTBP2 TRIM46 UBE2J2 SMPD4 PGGHG DOHH HLA-B HM13 MMP2 TEAD3 LRRK2 CLGN MLF2 HSPA1B IFITM3 MMP12 SERTAD4 MFSD11 SLC9D1 CALM3 MT2A REPIN1 ZYX ZNF579 GDNF TTK MSRB1 STARD5 MAP3K4 TNFRSF10C SRRM2 IRGQ CDT1 EIF4EBP2 H1-4 LIMS1 NDUFV3 MPP3 TLE5 GNA11 SLC24A1 CAPN1 SLC38A7 CXCL2 DAXX ZNF320 EDC4 EML2 KRT18 GOT2 APOBEC3B NXPH3 H4C4 NPAT CYBA LSM4 SLC43A3 GMFB HOXB6 SAP30 IQGAP3 ILRUN CRIP2 PFDN1 GPX4 AMIGO1 MTA2 TFEB PCDHGA10 DLGAP5 VAMP1 PHLDB2 POLR2C WDR4 HMGB2 LIMK2 DCTPP1 ZCCHC3 RAET1E REXO1 DNAJB4 SACS ENDOD1 PEF1 PNMA2 NCAPD2 FKBP1A PIN1 TMCO6 ADGRB2 CLDN11 PC TMEM117 LRRC20 PYROXD1 WDFY1 PTGES MAPK12 ADPRHL1 ALPL BAIAP2L2 RGS14 SHANK3 MRPL39 CORO2A LAMA3 KLHL17 FAM241A TENM3 NGFR ZFYVE28 RASAL2 ATP8B3 GFER SH2D5 CASP2 GJC1 CATSPER2 STX1B MAN2B1 UACA CYGB PYGO2 NRBP2 SLC35B2 CPE SLC38A5 FLOT1 CDC20 DES TTLL3 PDCD4 ESPL1 MMRN2 SESN2 ZCRB1 ZNF547 STAMBP EXPH5 PLK3 CORO1A COL4A1 ARID3B PDLIM7 FHL3 AKIRIN1 MIMS2 AUNIP RILPL2 PIK3IP1 PTPA ALYREF H4C3 GABPA NR4A1 N4BP2L2 KIAA1586 PELP1 PAX8 RNPEP COA3 MARS2 SLC25A23 RANBP10 BCAM NCAPH2 AKT1S1 SCRIB U2AF2 HOXD8 ANGPTL4 CASS4 CCDC85A SLC13A4 VASP FBXL8 ECE1 KIF2C CDA THBS4 HOXC8 NEK2 ATP6V1A PSMD8 SLC22A5 RTL10 RNF212 PRDX2 H2BC14 ZNHIT2 SKIL EGR1 TMEM132A PLCXD2 H2BC3 SMAGP LRP11 TNS2 SLC2A13 MZT2B PKN1 TUBA1C NELFB NTNG2 CNTNAP1 E2F5 PARVB PSME1 GCAT PRPH2 RASSF1 ANKRD9 CREB3L1 PTAR1 RNF26 BCL9L PYCARD ODC1 B3GALT6 KDELR3 TMEM50A PLD3 PICK1 FOXF1 H4C8 IER2 SLC67A1 BIRC5 DGKZ COQ10A CDK2 SCUBE3 ADAT2 COMMD7 H2AC6 PM20D2 ETS1 KRT7 HNRNPR H4C2 PRMT1 H2AC13 C1R DPYSL2 RAVER1 CLK3 FOSB ADCY7 MXD4 CCDC152 TBC1D16 GSTM1 MRPL9 XRCC1 SNPH RNF10 GAL DDX23 RAB5B MIEN1 DYRK1B PSMB8 AP3B1 TOMM34 ADIRF CAPS TOR1A FAM111A ZNF219 SLC61A1 LMOD1 LITAF CNIH4 BBS10 TTC9C TBC1D2 SSH3 GTSE1 CXCL8 CDCA5 TNNT1 ADISSP DTYMK TCP11L2 LIG1 RPS16 COL4A2 DDX39A LRRCC1 TNXB MRI1 TMEM71 NDE1 HOXB3 DBF4B CACTIN TADA3 ISYNA1 H2AC12 LBHD1 PINK1 KRTAP2-3 SPG7 THY1 ARLN KIAA2013 NDNF CIAO2B SCAMP2 LAPTM4B OPLAH SUSD5 MNT CMSS1 AGRN MRPL4 YEATS2 CCDC137 MAP6 MAD2L2 CBX4 MMP24OS DYNLL1 NAPRT ACTG2 ZNF544 CCNE2 EHD1 MTX3 SF3A3 TAF6 KIF20A ABLIM3 ITGB7 OTULINL CBX8 GIGYF1 PPIL4 INTS5 PPT2 ZNF416 SDC4 RPS28 GAL3ST4 MAPRE1 IFNAR1 LY6E ECHDC2 ARPC4 CTHRC1 HTRA2 USP53 ALPK1 ACAN HTRA1 TWF1 DGUOK AGTRAP DLX2 SCARB1 JAM2 DHX16 PTPRF LGALS3BP RCOR1 SLC30A1 ZNF222 COPZ2 FMNL3 KRT8 HYAL2 SHISA4 DMTF1 BRSK1 ZNF281 MATN2 SELPLG GPRIN1 HMG20B BCKDK RPP25 CENATAC TEAD2 PCDHGC5 CYB561 SLC4A4 PTTG1 H4C5 LGALS3 MGP DHRS1 H1-3 ZNF251 PRKAR1B IGFBP4 SORT1 SYPL2 APOBEC3C F2R APOL1 ZIC4 ODF2 HHIPL1 MDK LNPEP IFIT1 DNAAF11 KLHL28 PPP1R15A SPINT2 RCAN3 PEX11B PNPLA3 NOTCH3 TINAGL1 WNT7B ARAP3 TCTN2 TSC22D3 RIMKLB FZD6 PSRC1 SNN POLR3B GRK6 PNPLA8 PLEC SAMD11 ZNF345 HOXD10 ADAM15 H2BC5 SEMA4B ARHGEF39 MSMO1 FUBP1 MYD88 TNIP2 H4C1 MRPL10 TNFRSF10D ITGA10 TGIF2 PGM2 SLC22A4 SPTB OIP5 RNF112 ISOC2 THEM6 HOXB4 CTC1 RFWD3 BRD8 SPRYD3 DUSP7 CHMP1A GBP3 PIGT UTP4 GSR GTPBP3 FBXL2 SACK1H FILIP1L MXRA7 IGIP ZNF155 H2BC4 TBK1 H1-0 H2BC7 HLA-C CD320 TMEM50B PNRC1 KIFC2 PTPN22 ALDH18A1 STK11 BCR H2BC11 SLC4A8 PHB2 ZNF668 H3C11 TNPO2 CCNL2 RELB MAFG FBXO46 DDX47 H2BC13 GPR173 MFAP5 PRR12 COX7A1 RNF168 F2RL2 PRPSAP1 NRM GCC2 GPR176 ALDH1L2 B4GALNT4 ZNF646 BTBD19 CHERP POLR2E LGR4 SYNGAP1 GALE EGFL6 HOXA5 ZNF112 HDAC3 IDUA CAPZA1 SELENOP ARSA TOMM40 LSM10 FUCA1 JUND ZNF623 RAB8A DDIT3 VHL ARF6 MOSPD3 FBL H2AC14 NBPF3 CSK DNAJB9 ID1 ANKRD34A H1-1 MARK4 ZNF436 ZNF773 FBLIM1 ZNF230 PTGIR LY6K RARRES2 TNFSF9 HMOX1 PCYT2 CLK2 ADAMTSL4 KATNA1 TOR4A B3GNT9 PER1 KIFC1 ENTPD4 ESPNL PTMS STOML2 CARMIL2 MRPS18B C1QTNF2 PTGDS UBC NRSN2 TUBB3 RAET1G TUBG2 ZNF548 CENPB COL5A3 PPP1R12C PCDHGA8 H2BC8 MNMIP1 H3C12 ATP6V0A1 RHBDF2 HOXC4 POPDC1 ZNF34 KDM7A STRIP1 FPGS JUNB PEG10 RNF166 MTA1 PHACTR2 TPCN1 SAE1 KCNK6 OLFML1 PSKH1 LRRN4CL ZFP36 H1-2 ZNF276 DCK USP35 TPM2 TBC1D1 H2BC12 HOXA9 H1-5 DEDD2 ZNF419 MMP1 EIF2AK4 GADD45B YPEL3 NIPAL3 KRTAP1-5 ATP23 H2AX HOXD3 SLC25A37 TRIM14 PPFIBP2 MCL1 WDR81 MLH1 YPEL5 BLTP3B ZNF566 ACD EMC9 HOXA13 SAMD14 ZC3H4 EGR3 PKN3 HOXC11 MPND FAM180A CBX1 AP1AR RPS2 PRPS1 PLPP5 HR MSC HAUS4 LOXL3 PLXNB2 OXSR1 ZYG11A PLEKHA4 HYI CDKN3 NCKAP5L PPHLN1 GMIP NES CKAP2 P2RX7 PRPF19 GTF2E2 KDM3B TRPV2 GNAZ WDR62 GNG11 SLC33A2 SNRNP35 ERVK3-1 SLC22A17 OLFM2 DNAH10 SLC6A17 ZDHHC12 TFPI2 CIART H2AC11 FAM217B C12orf56 BEX3 ZIC1 CNIH3 B3GNT8 RHNO1 POLB IFNGR2 TENT4B UBXN7 VAMP2 ETNK2 USF3 INTS14 KISS1 TCEA3 LTB4R ZNF226 RHOF IGFBP2 CXCL16 VDR IL17RA POC1A RSRP1 IGFBP5 RAD23A CCDC102A RHBDL2 PLEKHA1 GRPEL2 LPAR2 SYNGR2 PPP1R13L IER3 TMEM158 ERAP2 NACC1 TCEANC MT1E IFIT3 VMAC MMP14 TEF SYMPK LAMA5 NAXE MOV10 CDCP1 AREL1 RCN3 NAA80 PRR7 MRPS7 ACE NAP1L4 ARMCX3 ERBB2 EMD XAB2 TMEM119 UBALD2 MIDN CDC42EP1 FRS3 SGCA RAB2B FKBPL BMF BEND6 GHDC TSPAN17 LYSMD1 COL1A1 TCEAL9 LIN9 CCDC107 MCM7 SLC35F6 GALNT6 SRPX2 MIF4GD SCRN2 TNFRSF10A PCDHGA2 STAT5B FKBP11 EPM2AIP1 SSC5D CCDC142 MUC1 SRR WASHC4 ADD1 CPNE7 ANKRD29 B4GALNT1 TMEM106C ZNF791 LIN7C LIMS2 CXCL6 DNPEP P4HA2 AP1S3 DACT3 HOXB2 PCDHGB4 ADRM1 ZMYND10 GPRC5A ELAPOR2 ZBTB3 PORCN CCNB1 SPOCD1 AGPAT2 APH1A HOMER3 FCRLA SELENBP1 MAP1A DORIP1 HDGF ZNF224 KLHL21 BAG4 GBP1 SERTAD3 KDM4D ERFE POU6F1 SEZ6L2 ELAPOR1 GRB14 STMN1 ECM1 FAM111B HACL2 SETD1B GRK4 KMT5C ABRAXAS1 DNAJB1 DUSP3 TMEM80 YWHAB PCDHGB5 PSMA5 CHURC1 ZNF503 VDAC3 FBXO6 GATD1 LMNB2 NPAS1 H2AC4 MZF1 SYDE1 ACVR1B STAT2 H2BC17 ALX3 PPIP5K1 DMAC2 C1RL CENPA HAPLN3 LRCH4 MAP4K2 TDRKH ZNF324 HSPBP1 AP4B1 STXBP2 GSDMD CENPV H4C6 BRK1 IFITM1 ARMCX2 SNRPC APBB3 PARPBP JUP DUSP11 PGPEP1 TSPYL2 ADM2 FUT4 PCDHGA4 FCRLB APOD STAT5A ATM SH3BP1 SGCE HSPA1A HOXC6 H2BC15 TBX1 MYL9 RFTN2 SAMD9 ATN1 S100A4 AP1G2 STAT3 NR2F6 SORBS1 GAA GPAT3 HLA-F NKX3-1 C8orf58 SPRED3 CERCAM SEMA3B PUS7L H3C1 ST6GALNAC4 TOP2A HOXD11 C1QTNF1 KCNC4 HOXC10 ELMOD2 TAMALIN FANCE TMEM160 MXD1 GABPB2 DTX3 TESMIN THSD1 ABHD8 TOM1 NOSIP DNAJC11 CDK16 TRMU SLC25A10 GOLT1B RNF157 DDX17 AURKA S100A3 COBLL1 RANGAP1 REEP4 ZNF883 TAF13 H2AC20 TRIM52 AP1M1 BUB1B RPS6KB2 TMEM121 SAPCD2 PIP5KL1 HMGN2 MAMDC4 RHOD MFGE8 MEX3D E2F4 RCOR3 SKIDA1 TOM1L1 IRX2 DNAJC8 THAP4 TBC1D17 EMX2 G6PD ZMPSTE24 C1orf54 TROAP P2RX4 ANO8 SLC43A2 FOXL1 HOXB7 DSEL CDC25C PPP1R3D H2AC16 PSMB9 SDCBP2 TAP1 WBP11 MFSD1 CNTRL PAFAH1B3 SOCS4 ARHGEF40 ZFP14 RFX5 OAS2 CXCL3 GSTM3 KLHL24 FGFRL1 AFAP1L1 HLA-G MEF2D IER5L ATF6B TRIM28 GMCL1 ZNF48 LYPLA2 LIX1L ULBP1 RBM23 IDH2 SNRPD2 RPS6KA1 TOR2A ELOVL4 SHOC2 HELLS CXCL1 H2BC21 HSD3B7 RRAD FANCD2 ICAM1 ZNF568 FAM53C SALL2 DNAJC22 DGAT2 CSAD CNN2 TNIP3 KDM5B LBH PIH1D1 C1S RUSC1 AKR1C1 HCN3 MEAK7 LRRC49 APBA1 KCTD7 SNRPA SYTL4 HAND2 APOL3 ZNF83 SAMD9L PLCL1 PARP10 MPP2 ACAP3 KRT81 KMT2A ZNF775 LXN BICRAL DDX54 MLKL DDX10 GRK2 H2AC8 H2BC10 TRAF5 ZNF235 NUP37 REEP2 RAB36 UHMK1 MED27 TRAF2 CANT1 EGLN2 PLXNA3 HBEGF AK1 PLA2G4C TAGLN CELSR2 KCTD21 RABIF TCF3 SFT2D3 IL17RE P4HA3 TK1 VWA1 HOXA7 PLEKHM2 NECTIN2 ABHD14B TP53INP1 ANKRD10 GATA2 MOB1B ADAM33 H4C16 POPDC3 FSD1 OTULIN

Column: 41467_2025_57503_MOESM4_ESM.xlsx-Supp_Data_7-Supplementary_Data_7_Expression_of_genes_in_the_C10_genomic_landscape_during_aging_in_RNA-seq_data; 41467_2025_57503_MOESM4_ESM.xlsx-Supp_Data_7-Unnamed_1
Genes (7): RHNO1 TEAD4 FKBP4 TULP3 FOXM1 TSPAN9 ITFG2
